Gene lists read by software from the paper's tables and supplementary files (Rummagene). Names were converted to human gene symbols, whatever the organism studied; row order is not kept.

Genes (686): AADACL3, ABCA7, ABCC5, ABHD8, ABI3BP, ABLIM2, ACP3, ADAM12, ADAMTS13, ADAMTS14, ADAMTS17, ADAMTS19, ADAMTS8, ADAMTS9, ADCY10, ADCY8, ADCY9, ADCYAP1R1, ADGRE1, ADGRL2, ADGRV1, ADIPOR2, ADNP, ADORA1, AFF1, AGAP1, AGBL1, AGBL4, AIFM3, AK5, AKAP6, AKAP7, AKIP1, AKNAD1, ALG9, ALK, ALPK1, ALX4, ANK2, ANKRD34B, ANKRD44, ANKS4B, ANO2, AP2A2, AP3B1, APBA1, API5, APP, ARHGAP18, ARHGAP26, ARHGEF40, ARMC8, ARNT2, ASAP1, ASTN2, ATF6, ATG4C, ATRNL1, AUTS2, AXDND1, B3GALT1, B3GALT5, B3GNT5, B4GALT1, BBS9, BCAS3, BCL2L14, BCL6, BICD2, BMP8A, BNC2, BRINP1, BRINP3, BRWD1, BTBD9, C10orf90, C18orf63, C1orf141, C2orf69, C6orf118, C7orf57, C8orf34, CAB39, CACHD1, CACNA1A, CACNA1D, CACNA1S, CACNA2D1, CACNA2D3, CACNG8, CACUL1, CADM1, CADM2, CADPS2, CALN1, CAMK1D, CAMK2B, CAMK2D, CAMSAP3, CAND2, CATSPERT, CC2D2A, CCDC180, CCNJL, CD226, CDH15, CDH20, CDH4, CDIN1, CDK14, CDK20, CENPN, CEP112, CEP55, CHCHD3, CHRM3, CHRNA4, CLASP1, CLIC6, CLVS1, CMTM5, CMTM8, CNIH3, CNN2, CNOT4, CNST, CNTN5, CNTNAP1, CNTNAP2, CNTNAP4, CNTNAP5, COL13A1, COL14A1, COL23A1, COL25A1, COL4A1, COL4A3, COL4A4, COL5A1, COL5A3, COL9A1, COLEC12, CPAMD8, CPSF4L, CPXM2, CRACD, CREB5, CRPPA, CRTC3, CSMD1, CSMD2, CSMD3, CSNK1G2, CSTPP1, CTNNA2, CTNNA3, CTSZ, CTTNBP2, CTXND1, CUBN, CWH43, CYP3A43, CYP46A1, CYP7B1, DAP, DAP3, DBH, DCDC1, DCDC2, DCDC2C, DCLRE1A, DDX47, DDX60, DENND2B, DENND2C, DGCR6L, DGKB, DHX32, DHX38, DISC1, DKK3, DLC1, DLGAP1, DLGAP2, DNAH11, DNAH17, DNAI3, DNAI4, DNM1, DNM3, DOCK1, DOCK10, DOCK4, DPF3, DPYS, DRC11L, DRC9, DROSHA, DSCAM, DST, DUSP5, DYM, DYNC1H1, DYNC1I1, EBF2, ECT2L, EEF1AKMT2, EFCAB11, EFNA5, EGFLAM, EPHA3, ERBB3, ERBB4, ERC1, EVA1C, EVC, EXOC3, EXOC4, EXPH5, FAM107B, FAM114A1, FAM135B, FAM163A, FARS2, FAT3, FAT4, FBN2, FBXW4, FCHO1, FCRL5, FGD4, FGF14, FHIT, FHOD3, FIBCD1, FKBP15, FLVCR2, FMN1, FMN2, FMNL2, FMO3, FNDC3B, FOXP4, FRMD3, FRMD4A, FRMD6, FRY, FSCB, FSIP1, FSTL4, FTO, GABBR2, GABRA2, GALNT14, GALNTL6, GATA3, GBE1, GCNT1, GDAP2, GFRA2, GLT1D1, GMDS, GMPR, GNG7, GPHN, GREM2, GRIA4, GRIN2A, GRIN3A, GRM5, GSDME, HABP2, HDAC3, HDAC9, HEATR6, HECW1, HHAT, HIBCH, HIVEP3, HLF, HPCAL1, HPSE, HSF2BP, ICA1L, IDE, IGDCC4, IGF1R, IGF2BP2, IGSF21, IL17RC, IL19, IL1RAP, ILKAP, INPP5D, INSYN2B, INTS6, IRAG1, IRAG2, IRF8, ISM1, ITFG1, ITGA11, ITPR1, JAKMIP3, JPH3, KAZN, KCNC2, KCND2, KCNH5, KCNIP1, KCNJ6, KCNMA1, KCNQ1, KCNQ2, KDM4C, KDM8, KIAA0232, KIAA0930, KIAA1549, KIAA1755, KIF16B, KIRREL3, KLF3, KLHL1, KLHL32, KMT5C, KNDC1, KNG1, L3MBTL4, LAMA2, LARP4B, LARS2, LCOR, LCP2, LDB2, LDLRAD4, LEKR1, LEPR, LGR5, LHFPL2, LHFPL3, LIMA1, LINGO2, LIPC, LMF1, LMX1B, LPP, LRBA, LRP1B, LRP8, LRRC4C, LTBP1, LTF, LYN, MAGI2, MALRD1, MAMSTR, MAP3K19, MAPK4, MCC, MCM6, MCTP1, MCTP2, MDGA2, MED12L, MED16, MFSD6, MGLL, MICAL2, MICAL3, MINDY4B, MKI67, MMP20, MPP7, MPST, MRAP2, MRGPRE, MSRA, MTTP, MYBPC1, MYBPHL, MYH11, MYL10, MYO15B, MYO18B, MYO6, NAPA, NAV2, NAV3, NBEA, NCBP3, NCEH1, NCMAP, NDUFA8, NELL1, NEO1, NFATC2, NFIA, NFIB, NHLRC2, NIBAN1, NID2, NLGN1, NLRP3, NLRP5, NOS2, NOVA2, NPAS3, NPR3, NPY2R, NR2C2, NR3C2, NRG2, NRG3, NRP2, NRXN1, NRXN3, NSG2, NTM, NTN1, NTN5, NTRK2, NUBPL, NUDT2, NXPH1, OAT, OLFM3, ONECUT2, OPCML, OPN3, OR10G3, OR2J2, OR2V2, OTOG, OVCH1, OVOL2, PACRG, PAK5, PALB2, PALLD, PALM, PALM2AKAP2, PAOX, PAPPA2, PARD3B, PARM1, PARPBP, PASK, PAX2, PBX1, PCDH7, PCLO, PCSK5, PCSK9, PDE10A, PDE1C, PDE4D, PDE8A, PDE9A, PDZD2, PEX14, PGBD5, PGCKA1, PGM2, PHACTR1, PHACTR3, PHRF1, PI16, PID1, PIK3C2G, PIK3R1, PIP4K2A, PLA2G3, PLA2G4A, PLCG2, PLCXD2, PLEKHA2, PLPPR5, PLXDC2, PLXNA4, POR, PPM1H, PRDM16, PREP, PREX2, PRKAG2, PRKCA, PRKCB, PRKCI, PRKCQ, PRKG1, PRKN, PRR16, PRSS27, PSMA5, PSME4, PTN, PTPN5, PTPRD, PTPRE, PTPRG, PTPRK, PTPRN2, PTPRS, PTPRT, PYGB, QTMAN, QTRT2, RAB3GAP1, RAE1, RAI14, RAP1GAP2, RBFOX1, RBM25, RBMS3, RBP3, REEP6, RERE, REV3L, RHOBTB1, RIC3, RIMBP2, RIPOR3, RNF115, RNF220, ROBO1, ROBO2, ROBO4, RORA, RSRC1, RYR2, RYR3, SATB1, SATB2, SAXO3, SBF2, SCG5, SDK1, SDK2, SEMA4D, SEMA5A, SEMA6B, SEPTIN9, SESN1, SGCG, SGCZ, SGSM1, SH3D19, SH3RF3, SHB, SHC4, SHLD1, SIAH3, SIGLEC8, SLC10A7, SLC14A2, SLC17A6, SLC17A8, SLC1A2, SLC24A2, SLC24A3, SLC25A26, SLC26A11, SLC35F3, SLC37A1, SLC39A11, SLC44A5, SLC67A1, SLC6A20, SLC9A3, SLCO1B1, SLCO3A1, SLIT3, SMG7, SORCS2, SPA17, SPAG17, SPATA18, SPECC1L, SPEF2, SPMIP2, SPOCK2, SPSB1, ST6GALNAC3, ST8SIA2, STAC2, STAT4, STIM1, STK39, STRN, SUCLG2, SULT4A1, SUOX, SYCE1L, SYNE3, SYNPO2, SYT6, TAF3, TARBP1, TBCE, TCERG1L, TDRD5, TECPR2, TEK, TENM2, TENM3, TENM4, TFIP11, TFRC, TGFBR3, TGM3, THBS2, THSD4, THSD7B, TIAM1, TIE1, TLE1, TM9SF2, TMEFF2, TMEM132D, TMEM41B, TMOD2, TMPRSS15, TMTC2, TNIK, TNS1, TOPAZ1, TPST2, TRAP1, TRAPPC11, TRDN, TRIO, TRMT1L, TRNT1, TRPC4, TSPAN13, TSPAN18, TTC23L, TTLL5, TTN, TTPAL, TUSC3, TVP23A, UBALD2, UBE2E3, UBE2W, UHRF1, ULBP1, ULK4, UNC5A, UNC5C, USH2A, USP10, UTRN, VAV2, VAX2, VGLL4, VIPR1, VNN1, VPS13A, VPS26C, VWA5A, WDPCP, WHRN, WLS, WNT2, WWOX, WWTR1, XIRP2, XRN1, ZBTB16, ZBTB7C, ZC3H3, ZDHHC19, ZDHHC7, ZFP62, ZFP64, ZFPM1, ZHX2, ZNF276, ZNF282, ZNF398, ZNF423, ZNF521, ZNF618, ZNF649
Column: Table_1.xlsx-Supplementary_Table_1-Unnamed_6

Paper: PMC10869565
